Paper: PMC9962284
Gene lists read by software from the paper's tables and supplementary files (Rummagene). Names were converted to human gene symbols, whatever the organism studied; row order is not kept.

Column: molecules-28-01606.nxml--Oligo_Name
Caption: according to the manufacturer’s instructions. The primer sequences used for qPCR are summarized in **Table 1**  Primer sequences in qRT-PCRIL-1IL-6IL-12aTNF-αINOSCOX2MMP3MMP13
Genes (5): MT-CO2, IL1B, MMP13, MMP3, IL6
